Paper: PMC7494886
Gene lists read by software from the paper's tables and supplementary files (Rummagene). Names were converted to human gene symbols, whatever the organism studied; row order is not kept.

Column: jer-20006.nxml--Sub-family
Caption: P450 implicated in the metabolism of first line AEDs (phenobarbital, carbamazepine, and valproic acid) (**Table 1**)  Identification of cytochrome P450 candidate genes involved in the metabolism of antiepileptic drugs for future pharmacogenomic studies in MaliCYP1A1CYP1A2CYP2A6CYP2B6CYP2C8CYP2C9CYP2C19CYP2D6CYP2E1CYP3A4CYP3A5
Genes (11): CYP1A1, CYP1A2, CYP2A6, CYP2B6, CYP2C19, CYP2C8, CYP2C9, CYP2D6, CYP2E1, CYP3A4, CYP3A5
